Paper: PMC12318759
Source: Rummagene, which extracts columns of genes from supplementary tables. Genes are given as human symbols even where the study used another organism, and not in the table's order.

Column: Table_1.docx-0-gene_ID
Genes (403): ABCA12 ABHD2 ABTB3 ADAMTS15 ADGRE2 ADGRG4 ADH7 ADM AFAP1L1 AHRR AKAP12 AKR1B10 AKR1C1 AKR1C2 AKR1C3 ALDH3A1 ALKAL2 ANHX ANKRD20A1 ANKRD36C ANXA3 APOBEC3A APOBEC3B APOH APOLD1 AREL1 ARHGAP28 ASB2 ASCL3 ASPM ASRGL1 ASTN2 ATF6B ATP10B ATP13A4 ATP6V0A4 ATP6V1B1 AZGP1 B3GNT6 BAALC BCAT1 BCL2A1 BEND7 BHMT2 BLK BMAL2 BPIFA2 BRSK2 C14orf132 C1QTNF4 C22orf42 C3 CABYR CACNA2D3 CATSPERB CBR1 CBR3 CCDC14 CCDC81 CCL2 CCR1 CCRL2 CD109 CD163 CD163L1 CD44 CD86 CDC42EP5 CEACAM19 CEACAM5 CEACAM6 CENPI CFAP65 CGREF1 CHDH CHIA CIMIP2C CLDN10 CLDN8 CLEC5A CLIP4 CNN3 COCH COXFA4L3 CPE CPNE4 CRACD CREB3L1 CREBBP CST6 CSTA CTCFL CTHRC1 CTXN3 CX3CL1 CXCL14 CXCL8 CYP1A1 CYP1B1 CYP26B1 CYP27B1 CYP2F1 CYP3A5 CYP4F11 CYP4F2 CYP4F3 CYP4X1 CYSLTR1 CYTIP D2HGDH DAB2 DDX17 DEFB1 DEGS2 DEPDC1 DEPP1 DGKA DIO1 DKK1 DLL1 DLX2 DNAJC12 DNASE1L2 DPP10 DPP4 DPYSL3 DSC3 DTNA DUOX2 EFCAB5 EFEMP1 EGF ELMOD1 EPB41L2 EREG ERP27 EXO1 EXOG FABP6 FAM110B FAM110C FAM186A FAM3B FBXL7 FCGR2B FCN1 FGF12 FGFBP1 FHOD1 FHOD3 FJX1 FMO2 FOLR1 FOXA2 FOXI1 FPR3 FRMD4A FRRS1 FSCN1 FZD9 G6PD GAD1 GALNT5 GALNT6 GAPDHS GAS6 GCNT3 GIPC3 GLS2 GMDS GPR183 GPR34 GPR87 GPRC5D GPRIN1 GPT2 GPX2 GYS2 HDX HEYL HIBADH HLA-DOA HRH4 HS3ST3A1 HSD17B2 HSD17B6 HSPB8 IFI30 IGSF6 IL19 IL1B IL1R2 IL20RB IL33 INPP5B ITGA6 ITM2A ITPRID2 JAKMIP3 JAM3 KCNA1 KCNH8 KCNT1 KIF12 KIR2DL3 KLHDC7A KLHL29 KRT13 KRT40 KRT6A L2HGDH LAG3 LCAT LHX6 LINGO2 LIPF LRIG1 LRP2 LRRC31 LRRC75A LSAMP LSS LTF LY6D MAGEB3 MBNL2 MC2R ME1 MEGF6 MEP1A MFSD2A MGP MILR1 MLKL MMP12 MMP7 MRTFB MTHFD2 MUC12 MUC5AC MUC5B MUCL1 NCAPG NCF1 NETO2 NMU NPAS3 NPY2R NQO1 NR0B1 NR4A3 NXPH3 OR10J1 OR13C4 ORM1 OSBPL6 OSM OXR1 P2RY1 PANK1 PANX3 PARM1 PAX1 PBK PCDH17 PCDH8 PCDHB10 PDE4B PEG10 PHACTR3 PHEX PHLDA1 PHYHIPL PIR PLA2G4A PLA2G7 PLAT PLD4 PLK2 PLN PMAIP1 PNMA2 PNMA6A POU5F1 PPP1R16B PRAC1 PRKAR2B PRKCA PRKG1 PROK2 PROS1 PTGFR PTGS2 PTHLH PTPRD PTPRH PXDN PYCR1 QTRT2 RASSF10 RCVRN REG3G RIMS1 RIPOR3 RTKN2 RTN4RL1 S100A10 SAA1 SAMD1 SAMSN1 SCD SCEL SCG3 SCGB3A1 SCGB3A2 SEC14L3 SECTM1 SEMA5B SERPINB5 SFN SFRP2 SGCA SGCE SHISA9 SIX3 SLC16A4 SLC26A9 SLC29A1 SLC2A14 SLC2A3 SLC34A2 SLC35G1 SLC51A SLC6A13 SLC7A11 SLC7A5 SLIT2 SLITRK6 SMIM1 SMIM17 SPATA1 SPDEF SPIN2A SPINK5 SPP1 SPRR1A SPRR1B SPRR3 SRGN SRPX2 SRXN1 STATH STEAP4 SYTL4 TANC2 TAS2R1 TCN1 TEF TENM4 TFF1 TFF3 TFPI2 TGFBI THBS1 THSD7A TIMP1 TIMP4 TMC7 TMCC3 TMED2 TMEM117 TMEM178A TMEM200A TMEM200B TMEM221 TMEM238L TMEM45A TMEM95 TMOD1 TNIP3 TOX TRA TRIM6 TRIM7 TSHB TSPAN5 TUB TXNRD1 UCHL1 UGT1A1 UPK1B VEPH1 VGLL3 WFDC1 WFDC6 WIF1 WNK4 WTIP ZFP36L2 ZNF467 ZNF672 ZNF680 ZNRF4

Column: Table_5.docx-0-Inflammatory-genes_ID
Genes (200): ABCA1 ABI1 ACVR1B ACVR2A ADGRE1 ADM ADORA2B ADRM1 AHR APLNR AQP9 ATP2A2 ATP2B1 ATP2C1 AXL BDKRB1 BEST1 BST2 BTG2 C3AR1 C5AR1 CALCRL CCL17 CCL2 CCL20 CCL22 CCL24 CCL5 CCL7 CCR7 CCRL2 CD14 CD40 CD48 CD55 CD69 CD70 CD82 CDKN1A CHST2 CLEC5A CMKLR1 CSF1 CSF3 CSF3R CX3CL1 CXCL10 CXCL11 CXCL6 CXCL8 CXCL9 CXCR6 CYBB DCBLD2 EBI3 EDN1 EIF2AK2 EMP3 EREG F3 FFAR2 FPR1 FZD5 GABBR1 GCH1 GNA15 GNAI3 GP1BA GPC3 GPR132 GPR183 HAS2 HBEGF HIF1A HPN HRH1 ICAM1 ICAM4 ICOSLG IFITM1 IFNAR1 IFNGR2 IL10 IL10RA IL12B IL15 IL15RA IL18 IL18R1 IL18RAP IL1A IL1B IL1R1 IL2RB IL4R IL6 IL7R INHBA IRAK2 IRF1 IRF7 ITGA5 ITGB3 ITGB8 KCNA3 KCNJ2 KCNMB2 KIF1B KLF6 LAMP3 LCK LCP2 LDLR LIF LPAR1 LTA LY6E LYN MARCO MEFV MEP1A MET MMP14 MSR1 MXD1 MYC NAMPT NDP NFKB1 NFKBIA NLRP3 NMI NMUR1 NOD2 NPFFR2 OLR1 OPRK1 OSM OSMR P2RX4 P2RX7 P2RY2 PCDH7 PDE4B PDPN PIK3R5 PLAUR PROK2 PSEN1 PTAFR PTGER2 PTGER4 PTGIR PTPRE PVR RAF1 RASGRP1 RELA RGS1 RGS16 RHOG RIPK2 RNF144B ROS1 RTP4 SCARF1 SCN1B SELE SELENOS SELL SEMA4D SERPINE1 SGMS2 SLAMF1 SLC11A2 SLC1A2 SLC28A2 SLC31A1 SLC31A2 SLC4A4 SLC7A1 SLC7A2 SPHK1 SRI STAB1 TACR1 TACR3 TAPBP TIMP1 TLR1 TLR2 TLR3 TNFAIP6 TNFRSF1B TNFRSF9 TNFSF10 TNFSF15 TNFSF9 TPBG VIP
